Paper: PMC12308517 (part 2 of 4)
Source: Rummagene, which extracts columns of genes from supplementary tables. Genes are given as human symbols even where the study used another organism, and not in the table's order.

Column: CB-006-D5CB00171D-s002.xlsx-Volcano_STING_transsterol-EntryName; CB-006-D5CB00171D-s002.xlsx-Volcano_STING_transsterol-Entry
Genes (1676): PHB2, NAMPT, PAK2, SPART, SYK, PA2G4, MPI, PIGW, SV2A, RALA, CMC1, RSF1, XPO1, NONO, MGARP, GCDH, AIMP1, MATR3, FKBP3, REEP3, BAX, PHB1, APMAP, PSMG1, STON2, CNDP2, USP9X, CSN3, GMPPB, ITM2C, BID, EIF3A, SLC31A1, MFN1, SSRP1, HNRNPK, BUB3, IFIT5, PRDX6, TP53RK, USE1, CAND1, KRT82, HMGB1, GPD2, RGS11, AP3D1, RAB7A, PTK7, PSMD7, CLCC1, RRP12, HACL1, CIAO1, GINS3, ARL2, SBDS, PPP1CB, DESI2, IST1, CKS1B, AIP, GFPT2, TIGAR, TIMM44, MTFP1, MIF, CNIH4, CAV1, DCUN1D5, TRNT1, SNRPD2, SMC4, DHRS4, CIRBP, FLNC, PTTG1, GALK1, SLC31A2, PFDN5, FBXO22, CCT6A, PLPP6, HCCS, KRT83, NPLOC4, GLMN, ARL15, SF3B1, PFDN2, ERMP1, PCNP, ABCB8, UCK2, BET1, TMX3, UQCRH, PIGO, RAB9A, CLCN3, TWF2, OGT, CUL1, GFM1, EGLN1, HINT1, SRSF7, API5, TIPRL, MCCC2, PDS5A, COPS4, CNST, EIF1, UQCC2, CUL4B, MIEF1, ANXA6, TTC4, NXN, SNX6, PCID2, PTCD3, ACAT1, CHTOP, GOLM1, MGST3, VAPB, GOPC, LMBR1, BTAF1, CD9, PUS7, DDX6, UBXN1, RNF13, CALD1, AUP1, PTBP1, RBM12, PRMT1, RAP1GDS1, RDH10, PPIL4, PRDX5, SLC30A5, EMC10, CTBP2, NUCKS1, SKIC8, PFDN4, DNPH1, MTFR2, SRRM1, AP1S1, HNRNPD, UBA3, FTO, CDK5, YIPF6, BAG6, PUM1, OCLN, SMC1A, SLC46A1, PCCA, ERG28, SF3A2, LBR, RAD21, RAB1A, NOP9, ENPP4, IL3RA, TIMM23, CPNE3, BCAT1, ITM2B, NDRG1, UMPS, COX18, COMT, SDHA, RAB3D, AP2B1, IPO4, AIFM1, BCAP29, RBBP4, HDDC2, RAB2B, OTUB1, ARCN1, VDAC2, SCRN1, PSME3, CASQ2, RRP1, GAA, CHD4, NKAP, HIBCH, PRPF31, OLA1, ANO10, PPM1F, MXRA7, MCM5, REEP2, NSDHL, ILKAP, BPNT1, MMGT1, RDH11, SMDT1, PGAM1, KTN1, CENPU, HDAC1, DR1, ACSL3, SLC33A1, KYAT3, DDX18, ALCAM, TIMM22, COQ8A, RGS10, XRCC5, PIGU, ATP5ME, CHDH, ADAM9, ERP44, PHGDH, BRD4, MTPN, ZFPL1, NAA10, EHD1, SYPL1, UBAC2, CHID1, CSRP2, SMAP1, ATP5F1E, TRAPPC14, GSTM2, PEF1, GPX8, CUL2, CNP, PEX14, DCTN1, DPM1, RAC3, SCD5, PRDX1, UBA6, PLOD2, RALB, PMVK, RAB34, JAM3, UBE2A, MAL2, RP2, NEFM, MGME1, MMS19, RBBP5, COX7B, POP1, OPA1, TRIP12, COQ7, MOGS, MRI1, RAP2B, PSMD1, SLC25A26, STAG2, ATXN10, THOC3, TOM1, CCNB1, GGCT, MCM2, RAB5A, EIF3K, ARL8B, SAAL1, SCYL1, RFC2, EWSR1, PIGG, TM2D3, GET1, MT-CYB, COX16, ACAA1, NAA25, HMGCL, ARPC2, CAB39, GDAP1, COPG2, NUDC, PVR, LMAN1, MOXD1, CPVL, PPIH, MMAB, TUT4, HACL2, RBM22, DGKE, RNF5, PLIN2, EXOC7, ARF6, MCCC1, PSMD4, VMP1, PFDN1, PPIL1, AJAP1, AGFG1, NDUFAF1, ISOC1, TAMM41, EXOC2, KRT38, ATG9A, WLS, COTL1, TSEN34, MFSD1, ACTB, CORO7, COPZ1, BUD31, ARIH2, DENR, KPRP, NFS1, PPM1L, RRAS2, MFF, MYG1, TNPO1, OAT, ADK, LSM7, NMD3, LMNB1, GGT7, NUCB1, RTN3, GSTO1, DCAF7, EFHD2, CD82, JTB, MTCH1, DSC1, GRIK4, ANXA1, SURF1, YIPF5, PLOD3, VPS28, SUMF2, LSM6, TPRG1L, GPAT3, CNBP, EIF3M, MAP4, DNMT1, SACM1L, SNRPD3, STIM1, TMA7, IMPA1, SRP68, AMFR, EYA3, SYNC, BCCIP, OMA1, CIP2A, UBA5, CERS6, PPME1, ATP5MG, ABHD6, ITGAM, MPC1, PAFAH1B1, CAPZB, UBA1, HYOU1, TIMM21, JMJD6, CIAO2B, ARMC1, MESD, EIF3I, PNPT1, EIF3E, RAB29, UBXN8, TEX2, NT5C3A, LDHB, YIPF4, CARM1, YKT6, CDC37, WAPL, DHRS1, EI24, ACSL4, CELF1, MRC2, MAPK1, SRPRB, ENAH, XRN2, DPP3, SLC25A14, COX17, NAT14, SVIP, NUP88, GNAI2, PREB, ORC5, PEBP1, TMED4, EXD2, RACK1, STX3, OGA, SLC25A28, MYL6, H1-0, GRHPR, PIGT, CD47, GINS4, SCRIB, CSTF3, SDK2, RAB8B, NDRG3, SEC13, LMF2, APEX1, IPO11, COA1, PLD3, SYVN1, MTAP, PDIA6, DDX17, ECD, BLMH, SAMM50, REEP4, NUP98, ARPC5, RIDA, PCBP1, GRK6, RTF1, PNPO, CD276, GNA13, PRDX2, UQCRB, EXT2, CERS5, ASH2L, SNW1, TMTC3, NME1, DDX46, ABHD5, ATP5MK, FAM3A, DLD, RAB13, STX5, SLC30A9, EXOC8, PSMD2, PUF60, NEMP1, PYGB, PEX16, ANO6, UBL5, ATP6V0C, ELOB, BRAT1, RTN4, SCO2, SFXN2, HK1, WDR1, PDIA3, ADCY9, DHX40, MGST1, ARL6IP5, IRS4, PPIE, PPIA, OSGEP, UGDH, DAG1, PGP, HINT2, IDE, NUP54, CSN2, AGPS, SRP14, APEH, GLOD4, HDHD3, TPR, HNRNPL, PIN4, HMGB2, UQCRQ, STIP1, DDX54, PBDC1, EIF3G, HEY2, G3BP1, RNFT1, MTDH, PDE6D, RPRD2, BLVRB, SPTBN1, DDX5, RBM3, COG5, ESYT1, VAMP2, BNIP3, RPAP3, SET, KRT34, RSU1, TMX4, FITM2, SAR1B, MTA2, ZWINT, PSIP1, IPO7, EMC1, COX6C, SFXN4, VPS29, CSNK2B, REEP5, NCBP1, PRAF2, DDX21, CSDE1, TPP2, ABCC4, PRRC1, EMC4, YRDC, VAMP8, CLN3, SLC25A30, TRIR, NDC1, DAD1, HSDL1, NSF, TMBIM4, HNRNPR, PTPN2, AGL, RTN1, SGTA, FAM3C, TPBG, FUBP1, ABCD3, PRKDC, ANXA11, MTCH2, UBE2O, DCD, SREK1, GNB1L, TBCD, ARMC6, SFXN1, UCHL5, HOOK3, FNTA, ICMT, ATP5PD, WFS1, ACOT7, FKBP5, PGM3, TXNRD2, NUP85, MBOAT7, RBM25, NUP58, SRPRA, LAMP2, MCAT, SCN2A, BAK1, RAB1B, FZD7, SRSF8, PGAM5, ADIPOR1, MAT2B, EMC6, CLPP, GPD1L, NUTF2, BAG3, ATAD1, CUL3, HIGD2A, AAMP, GNAI3, HSPA9, STX17, EEA1, STX6, AAGAB, XPO7, EGR4, NPC2, GPM6B, EIF3D, SCO1, PLP2, RFT1, ERP29, SLK, FADD, CTH, NUP43, SF3B5, DCAKD, MTX2, AIMP2, TPD52, RBBP7, LGMN, EFNB2, PSME2, NRM, ETFA, CPT1A, LARP4, P4HA1, MCM4, STUB1, HNRNPU, TAF15, CLN6, EMD, C9orf78, PARK7, XPO5, DIS3, GSTM3, CTSA, CMC2, OPA3, DFFA, CLPX, UFM1, COX14, ALDOA, PRORP, HSD17B10, RAB23, RTCB, PMPCB, CD58, HEXA, TFG, ILF2, DDOST, GLTP, WDR82, IFI30, TELO2, NUP62, UBE2K, SFPQ, ACLY, PISD, GAR1, SF3A3, FAHD1, STK26, SUN1, NCAM1, TOMM20, ABI1, H1-10, INF2, RALY, SRP54, STX16, CCDC6, ARPC3, GMPR2, HTRA2, RFC4, ADPGK, TPD52L2, PTGES2, IDI1, OCRL, ASIC1, ARL3, DEGS1, DCTN2, CNNM3, TMED2, STX8, ARF5, TMED5, TDRKH, DKC1, HDGF, EMC2, ACTN1, SLC25A10, PLTP, ACSL6, IDH3G, GOSR2, RBM26, TACC3, TMF1, ITPA, MTREX, NOP58, RFC3, FIS1, HAX1, PROCR, IDH3A, ISOC2, BCL2, RAB4A, MSTO1, ANXA2, LMBRD1, CYB5A, FLNA, CERS4, EMC7, SCFD1, PRPS1, NEFL, CAND2, HSDL2, EMC3, ZW10, HMOX2, TBCA, RAB35, TMUB2, SUMO2, MICOS13, CRLS1, PPT1, RSRC2, TNPO2, CALR, REEP6, WDR77, NKRF, TKFC, DDX42, FLOT2, UBE4A, ECH1, ATG4B, ENPP1, AP1B1, UQCRC2, MSMO1, AZGP1, RTCA, CHP1, RAN, CLIC4, HK2, NPC1, RBM39, KHSRP, PON2, DHX15, MPZL1, YIF1A, RNPS1, CCAR2, SPNS1, ZPR1, CDK1, NTPCR, GANAB, CLU, DTD1, DERL1, ETNK1, ANXA7, HPRT1, VMA21, KPNB1, HNRNPM, TSN, CPSF3, SLC30A7, COQ6, RDH14, SLC25A32, RBMX, MCU, TPP1, TRA2B, TMED9, DHX9, CWC27, COPB2, MICU2, RBX1, SPCS3, DHFR, VTI1A, PELO, CPT2, PEX3, RBM14, LEMD2, ALDH18A1, UBE2N, MLEC, TIAL1, TPRKB, NUP37, RTRAF, VTI1B, CLINT1, TBCB, JAGN1, PEMT, UBE2I, SAR1A, MECR, KDM1A, UFD1, CSE1L, SCYL2, TES, RINT1, RFC5, TOMM34, NPM1, NCDN, GRIK1, PPP5C, MUL1, EDC4, CLDN1, STX12, HMGN1, PNISR, TRAM1, ASNS, FAS, GOLM2, MYORG, GBF1, SLC30A6, COPG1, NCLN, CAP1, CDC42, RHOA, APOO, CERS2, LETM1, SRRM2, NDE1, PPP1R12A, GSPT2, WDR12, CNOT9, LSR, EEF2, GLRX3, NASP, IPO5, PTPRF, ELOC, KLC1, TOP1, VAMP7, CNOT1, IPO8, ELAVL1, ACOT9, AKAP1, DHX38, GRB2, SUMO1, DLG3, UQCR10, HCFC1, FKBP4, COPS8, AIG1, LMNB2, ATG7, NUDT5, KIF11, RCN2, PTH2, NPTN, LSM3, TTC1, TIMM29, SRSF2, MCAM, ZC3H4, ATP6V0A1, QDPR, SCAP, PABPN1, PTPA, TRMT11, SHPK, SELENOI, CDS2, SNX4, SNX3, APH1A, BROX, XRCC6, EIF3L, MCMBP, RAB24, ERO1A, CBR1, RAP1A, SF3B4, U2AF2, ACAD9, RRP1B, GPAA1, DUS3L, AHCY, MRE11, DUS2, APLP2, HACD3, ODR4, ORC6, GIPC1, HMOX1, DHDDS, LSM12, DDAH1, UBE3C, WDR44, EEF1B2, MAVS, PPIB, CSTF2, UGT8, GNS, MFAP3, MFSD8, SOAT1, SARAF, EHD4, MED23, SRP72, SIN3A, CBX3, LYN, RAB10, DDB1, VCL, VWA3B, ADRM1, TTC27, RMND1, PRDX3, MCM7, PHF10, UQCC1, EEF1A1, PDCD5, PIGK, MTA1, EIF3B, BCAT2, PCCB, PSMD3, TMED3, PKP1, STX18, EMC8, DPM3, CMBL, ASPH, RCN1, DEK, FEN1, KHDC4, SARNP, RAC1, TTYH3, GPT, AP1M1, RHOT2, PDZD8, CCAR1, SF3B6, NUP50, CHPT1, HEBP1, COPS6, STMN1, POLR2G, F11R, FAF1, MCTS1, SPG21, DCPH1, CD63, COPS5, NTMT1, COA7, XPO6, NOSIP, GNAQ, SELENOT, RBP2, MCUR1, VPS4B, WDR18, PPID, GPAT4, PEPD, ESYT2, ACTN4, ALG9, PABPC1, ZMPSTE24, ALG2, SPAG1, TBL2, WDHD1, AGK, TACO1, MYDGF, ACTG1, BNIP1, ROMO1, FDPS, SURF4, DSG2, CAMLG, RHOT1, ZYX, HACD2, CPSF6, HMGB3, GSK3A, DCPS, ALG5, NFU1, FAF2, LDAH, CD2AP, HDHD5, HAT1, IGF2R, MCM3, MEMO1, UPF1, SLC44A2, RHOG, NCEH1, QTRT2, ALG11, PLS1, NAA15, UAP1, DLG1, TMX1, SF3A1, NUP93, GMFB, SRSF1, DDX3X, PGM1, DDX20, FMC1, CDV3, TIMM10, RNF20, HEY1, NUDT21, PSMF1, ECI1, HMGN2, ACOT2, VPS45, HNRNPC, LYRM7, TPM3, GSTK1, CANT1, RCE1, HGS, IKBIP, PLPP3, RAP2C, POLR2I, USO1, RCC1, SGPL1, PDIA4, FANCI, NAA50, AP2M1, COPS7A, GHITM, NUMA1, PABPC4, TSNAX, RHEB, NME7, SYPL2, RAB6A, TMED7, VPS4A, COPB1, G3BP2, ALG1, SMARCB1, SUN2, SYS1, TRAP1, TXNL1, PTGFRN, B3GALT4, RAB3B, ADH5, PLOD1, TYRP1, SNX5, CPNE1, TCEA1, SRSF4, CHUK, PDXK, CCN6, FLNB, ALG6, AP1G1, EIF3F, SLC44A1, TIA1, CTBP1, TRUB1, COX20, PAIP1, NIT2, PRPF19, H2AZ1, MAIP1, BCAS2, KDM3B, NOC2L, PYGL, SF3B2, TOR1B, RDH13, PSMD8, FADS2, PTGR2, TRABD, GCN1, MIGA1, MIPEP, KDELR3, DCTN3, VAT1, SON, COQ3, STAT3, UFC1, ATP6AP2, STK4, ABCB7, SLC61A1, AP3M1, DHCR7, TRIM28, EEF1D, ALG3, TSFM, TIMM13, ETFB, DECR1, TTC38, ADD1, ASAH1, LUC7L, SPCS2, PPIF, PDCD6, BPNT2, ATG3, OSBP, RBM8A, TRMT6, ARL1, GFPT1, UBE4B, TLN1, TXLNA, ENY2, CCNK, KRT85, AHSA1, PFDN6, CPSF2, POLR2C, PAM16, CKAP4, FSCN1, TPM4, CDK6, IWS1, MTOR, CADM1, CALU, PDK3, LDLR, PCNA, GDE1, CLPB, CLIC1, MBD3, PARP1, SLC30A1, NOLC1, RAB5B, GNA11, TBCE, TFB2M, C5orf15, AMOT, GRWD1, FKBP8, SORBS3, ABCE1, MFN2, GNAI1, CDK4, CDK2, YIPF3, CKLF, MYH10, MCM6, STX7, CD151, YIF1B, CISD2, COX5B, THEM6, SKP1, TMX2, NRBP1, SCFD2, MYH9, RABL6, DBNL, H2AC25, BRK1, TAP1, HEXB, ATP5PO, DSG1, SDC1, ACADM, BTF3, ERH, RTN2, HM13, GHDC, TOR1A, ALG14, DRG2, PLEC, ISYNA1, SNX1, COASY, MSH2, PYCR2, VAMP3, PIGH, ECE1, TKT, NMT1, QKI, CYBC1, BRD2, GPM6A, PPP1R3A, GRSF1, TFRC, BCAP31, NBEA, RBM17, ZMAT2, AP2A2, SEC62, UBE2M, SELENOK, SND1, CRTAP, CYCS, HSPB1, UBE2T, GCSH, ANXA5, UQCC5, BPHL, RPN2, TMED1, ARV1, GTF2I, PRPS2, EPHB4, SEC63, WDR4, COPA, AURKAIP1, ACACA, PIGS, PLCG1, RAB32, SCPEP1, PPP4C, GNPAT, GDPD1, UFL1, NPM3, COPE, BOP1, SMC2, MPP2, FHL1, FABP5, TWF1, PDE12, SRP19, RNF40, PSMD6, MPC2, GMPPA, SLIRP, NUP35, STRAP, TRIM4, BZW1, TOMM22, DERL2, NOC4L, PEX19, VDAC3, RPL14, LAMP1, RAB18, BSDC1, ENSA, COA3, QSOX2, SUMO3, TOR3A, PXMP2, KIFBP, G6PD, DOLK, EBP, ECSIT, CDS1, DCXR, COIL, GSTP1, PPP2R1A, STAT1, COX5A, PSPC1, DNM2, ECI2, FUS, RAB14, VAPA, DPH5, CHERP, VAMP4, SLC43A2, CWC22, CD99, MGST2, AHSG, TMUB1, SNX12, SCP2, WDR41, DNM1L, KRT86, SMC3, NUBP2, IDH3B, BET1L, STT3B, ACSL1, RAP1B, ABHD3, THOP1, COX11, RCC2, ALDH5A1, EMP3, VDAC1, HINT3, CD320, CTCF, MSI2, MOB1B, PKN2, PPM1G, TIMM50, UBR7, PNKD, COQ9, P3H1, HUWE1, SNRPD1, CLGN, PLIN3, PPP1CA, SF3B3, FKBP2, ACOX1, TPMT, PGK1, EIF3H, PTPRA, COQ8B, RFK, AP2S1, RO60, SDHB, SPRY4, C1QBP, SSBP1, COQ5, GET4, RAB12, MCL1, TECR, POLR2D, LMAN2, STX10, ABCD2, RHOC, P4HB, GNPNAT1, SRSF5, SNRPA, TLE3, GCAT, DCUN1D1, IPO9, CSK, OXSR1, SELENOS, DHRS7, MGAT2, RAB21, SRSF3, RIF1, POLR2B, SYMPK, SUPV3L1, NUCB2, RBM4, SUPT5H, RRM1, TFAM, GLRX5, DDX50, PRDX4, CNN3, TTC19, AP3B1, AP1AR, CDIPT, CNPY2, KLRG2, DUT, SBNO1, HDAC2, DDX1, HADHA, OSTF1, NME2, APOL2, DHRS3, LARP7, PEX13, ALDH2, ACBD3, MAP2, IGF1R, VTA1, XPOT, SYAP1, SRRT, LSM4, CD81, ABCB6, CD46, CNIH1, CRKL, LMNA, RAP2A, CKAP5, SART3, PIN1, DDI2, SSU72, ARF4, RAB5C, NAGPA, FKBP7, ARPC4, STT3A, LIN7C, RER1, RAD50, AGTRAP, SNX27, PARL, TTYH2, STAM, POLR1C, CISD1, UBXN4, TNPO3, ILF3, STING1, OSTC, UBE2Z, MTX1, TXNRD1, COX15, DSG4, EEF1G, TOMM40, SPG7, SC5D, PSME1, SUPT6H, SAE1, PGM2, RAB8A, VPS35, GOSR1, RAB36, UFSP2, GGH, MYADM, RHOB, EMB, DNAJC19, TCAF1, TMEM259, RAB2A, RIOK1, SRSF6, UQCRC1, PSMG3, TPT1, LIN9, KDSR, PODXL, TMEM9, STOM, AAAS, IFT27, MAP1B, TGM3, SLC25A15, MPV17, TRMT1, LASP1, SYNM, PREP, IFT25, COPS7B, WDFY1, SHOC2, BZW2, QPCTL, MSH6, ZC3HC1, VPS25, LDHA, ALG8, CERS1, PPP6R3, PANX1, PCBP2, HELLS, SLC67A2, SPAG9, TOMM7, TMPPE, SNX2, SDC2, HADHB, UBE2S, CFDP1, U2SURP, AASS, SGPP1, HNRNPF, MYCBP, GLMP, PIR, NSUN2, KIF5B, CUTA, DRG1, STX4, RPN1, LEMD3

Column: CB-006-D5CB00171D-s002.xlsx-Volcano_mock_transsterol-EntryName; CB-006-D5CB00171D-s002.xlsx-Volcano_mock_transsterol-Entry
Genes (1672): SV2A, NPM3, NUP62, PPIE, UBE2M, PSPC1, PIGW, EIF1, NUP43, HAX1, RAB12, CPSF6, ARF5, AMFR, LARP7, EMC8, PLIN2, NAF1, SMU1, KPRP, PPIL1, PRAF2, AP1S1, LMBR1, DDX18, PABPC1, RAB8B, VAMP8, TOMM34, MBOAT7, EEF1B2, ALDOA, RNF5, SRPRB, ASAH1, RGS11, SACM1L, FLNA, HELLS, BRD2, IDI1, PTPA, TOMM20, UBE2T, PIGT, NOC4L, CHTOP, SAE1, TSN, NUDT21, ACSL4, TXNRD2, YIPF4, AAGAB, UQCRQ, NCBP1, ASPH, BNIP3, FKBP4, SMC2, PNPO, CHID1, GGH, PIGS, TMED2, COPS7B, DECR1, GNAI1, RBBP5, FEN1, CSDE1, MED24, MSMO1, TBCA, BAX, HMGB3, TRIM28, HGS, EMC4, CD9, WDR18, POLR2B, RDH13, RNFT1, RAB9A, MPC1, PSMD1, PCBP1, PSIP1, SMC3, GLRX5, CCNB1, SAAL1, STT3A, COIL, EWSR1, IPO4, MFAP3, PEX13, PEX3, DHFR, RBM39, SDK2, YIPF5, MCMBP, SART3, GPD2, CD2AP, MTREX, DDX5, SLC25A14, SPAG9, TTC1, PHF10, COA3, PPP1CB, KDELR3, TRMT6, ENPP1, COQ6, DFFA, CD63, PTGR3, ACAD9, ATP6AP2, CDC37, GPX8, CCT6A, CDV3, RAB36, SYNM, CAB39, C5orf15, H2AZ1, RHOB, GANAB, GRK6, CRTAP, PRDX2, NEFM, NUP93, RAB18, MYORG, COPS6, SRP72, MPZL1, THOC3, MGARP, NAA15, RAB4A, IGF2R, EEF1A1, ADRM1, RPN2, ECH1, PYGL, PGM1, ISYNA1, EIF3E, DDX54, ANXA1, GPT, REEP3, SPRY4, MYDGF, RNF13, RPL14, GPAA1, HDDC2, HCFC1, DHRS1, NUDT5, PCNP, SSBP1, VAMP7, PYGB, TMUB1, NME2, ALG5, PGAM1, VTI1B, EIF3F, TMED7, RHEB, PDXK, NASP, POLR2D, GLRX3, SAR1A, SEC62, HMGN1, UBXN8, COPS5, PTMA, VPS4B, GSTO1, PREP, GCSH, HINT1, APOO, KYAT3, SET, ELOB, AP2A2, WDR4, COX5A, YIPF6, SRP68, GGCT, FAS, ORC5, GCN1, AKAP1, ALG1, MTFR2, RPAP3, RP2, ZW10, TIMM21, UBE2O, TWF2, TFAM, PSMD8, OSBP, KDM3B, DCUN1D1, GOLM2, TKFC, MRC2, NUCKS1, TSNAX, LTN1, PISD, CTBP1, API5, MPP2, REEP5, NONO, DOLK, SNX4, ABCD2, ANXA5, DHX15, APMAP, RBM17, SRSF7, MAP2, GAR1, SF3B1, UBE4B, EIF3K, TMTC3, PEX19, NKRF, TAP1, TIGAR, SFPQ, UBA3, ZPR1, RAB6A, EIF3A, DCD, PIGH, PARL, AJAP1, RAB29, IL3RA, ATP5F1E, COPB1, VPS45, HSDL2, TMA7, SNRPA, UFL1, SLC30A1, NRM, IDH3B, SRSF3, VDAC2, COQ9, OLA1, KRT86, STING1, PEX16, RER1, EMG1, SNX6, DDX1, GBF1, TCAF1, CPSF2, PSMD6, SRRM1, QDPR, ZYX, MAIP1, TKT, BCL2, RAP2A, CHD4, DAD1, COPG1, VAPA, DLG1, CKAP5, HADHB, IKBIP, NAT14, NOLC1, TMF1, TXNRD1, GFM1, MCTS1, HEXB, PSMG1, MIPEP, GCDH, TMEM259, HNRNPD, PDE12, ATXN10, HSPA9, CWC22, OSTC, AHSA1, P4HA1, EHD4, DPP3, HNRNPM, SYNC, TRUB1, HACD2, BTAF1, LDLR, CADM1, HADHA, HMOX1, NT5C3A, AP3M1, CNPY2, GLMP, ALDH18A1, RAB23, TP53RK, ALG8, RBM8A, ATP5PD, RAD21, OAT, PGAM5, SNX3, TOR3A, CHPT1, ATP6V0A1, TOM1, RDH11, FKBP3, TRAP1, GPX1, GFPT2, SCYL2, CPVL, UQCRC1, OXSR1, MSH2, STX3, ERP29, PPIB, CMC2, GOPC, SAR1B, CAP1, REEP2, ACSL3, TOR1A, SLC61A1, DAG1, BUB3, SRP54, CD81, MYADM, SEC13, CERS5, VAMP3, PDCD5, CTH, MCU, TTC27, RMND1, PHB1, SFXN4, ACLY, PIGU, ALCAM, PA2G4, GRSF1, ORC4, CAND2, ATP6V0C, MAT2B, PSMD4, GNAQ, MTA2, ACSL1, ARCN1, TMED5, IDH3G, HNRNPU, PON2, ADK, COA1, GRWD1, ASH2L, MCCC2, JAM3, COPS8, GPAT4, CIRBP, BPNT2, NFS1, REEP4, FAM3C, PEX14, JAGN1, STUB1, SUPT6H, UBL5, TRMT1, CHDH, NAA25, PRPS2, TIMM44, ADCY9, SCN2A, EIF3M, RTCA, DHX9, MGST1, SGPL1, FADS2, TBCD, PSMG3, ETHE1, TRAPPC14, TIMM50, CISD2, PPP4C, RRM1, PLEC, PTTG1, ILF2, RAB13, CNIH1, TECR, XPO1, BPHL, PPP5C, SNRPD3, PLOD3, SLC31A2, CD276, C1QBP, SLC30A7, DHRS4, DUS3L, ARL6IP5, RBBP7, HINT2, IFI30, NMD3, CLDN1, RAB10, AAAS, EEF2, EHD1, UGDH, RAD18, ETFA, EYA3, CORO7, GSTP1, HNRNPR, ADH5, GSTK1, ARPC5, HNRNPF, TRABD, PTGFRN, G6PC3, TOMM22, TPBG, TNPO3, PGK1, H1-0, PGM2, SF3B3, DNMT1, SUN2, PTCD1, STAT3, RBM4, PRDX3, RFC5, FZD7, GPAT3, TFRC, MFSD1, RSU1, ABHD3, COX14, CUL2, PYCR2, SLC30A9, CDK2, LSR, LASP1, TMX2, EPHB4, PLS1, SMC4, CPNE3, RCC2, UQCRB, GRIK1, CSK, NUCB2, WDR82, WFS1, PPIH, STX7, DHCR7, MFN2, ABCB6, COX7B, PHB2, EXT2, RAB8A, PANX1, VAMP2, ACOX1, SRSF8, AMOT, TLE3, ARL15, TYRP1, RFC2, ANXA2, ADD1, SFXN1, SPNS1, NXN, TRIR, GLTP, GOSR1, SRRT, LMNB1, ARPC2, MBD3, CDC42, NUDC, IST1, MICU2, LMNB2, GNA11, U2AF2, VDAC3, SFXN2, NPM1, EFNB2, NSUN2, KHSRP, PRDX1, HMGB2, RNPS1, PSMD2, ARMC6, GFPT1, RIF1, NPC2, ECI1, TRAM1, PLP2, THEM6, SORBS3, CYB5A, SYAP1, BCAT2, NFU1, TMEM9, UGT8, STT3B, CLGN, TPD52L2, PODXL, MRE11, PNPT1, ALG14, SYMPK, LARP4, RAB5C, NCAM1, ECD, TIMM22, TTC38, ENSA, CELF1, POLR2G, MAP1B, LAMP2, TLN1, SLC46A1, SCYL1, CD82, DDX3X, MYL6, PDS5A, TMBIM4, SRSF2, ERG28, PRDX5, SLIRP, RTN1, PLIN3, UQCRH, IGF1R, MCM5, COASY, SMAD4, CLIC4, DUT, RNF40, EXOC2, SUMO3, PRPF19, TBL2, VWA3B, PNKD, RTN4, ELOC, MCCC1, EXOC8, NKAP, TIAL1, PRRC1, RRAS2, MPI, BLVRB, NUP37, PAFAH1B1, PLTP, TMED1, HMGN2, UBA5, CDS2, VMP1, LDHA, UBE2S, ESYT2, PPP1R3A, TMX4, EEA1, COX18, VMA21, PLPP3, VCL, NTMT1, BRK1, GNS, ACTG1, TCEA1, PIR, SF3A1, PABPN1, DNM2, SRSF1, MMAB, NUP35, AGTRAP, RALA, UBA6, ECSIT, PPT1, VTI1A, SLC25A10, HMGCL, AP3S1, MFF, ARL1, HACL1, TPP2, WAPL, PARP1, MTX2, CPT2, DEGS1, NUP54, ENPP4, ARIH2, PRPS1, DCPS, CTSA, SDHB, NDRG1, GCAT, FIS1, RCC1, TOP1, MIEF1, LETM1, GPN1, OXSM, UFD1, GLDC, UBE2N, NDC1, VAT1, DDAH1, MCAM, PIGK, MTOR, NAMPT, P3H1, LMBRD1, RRP1B, RHOG, DLG3, PMVK, SRPRA, LIN7C, POP1, DSC1, DCP1A, PRDX4, KIF5B, CKLF, ACOT7, TBCB, IPO7, AP3B1, ANO10, CIP2A, QTRT2, ELAVL1, YKT6, FAHD1, STOM, SEC63, SOAT1, UBE4A, TIMM13, GHDC, ATP7A, ECI2, PFDN5, EIF3I, PDPR, FUBP3, HYOU1, KRT85, SF3B6, RAP1GDS1, SNX2, SNX9, CALU, TIMM29, UPF1, DGKE, EXD2, LSM7, BCAP31, TMX1, NOP58, KIF11, GDE1, FITM2, PPME1, RTF1, CHUK, RPRD2, SARAF, G3BP2, OGA, PIN4, NPLOC4, SYS1, CLN6, DCPH1, ARPC3, PDIA6, DHRS3, AIFM2, FTO, GYS1, LMNA, UBA1, DIS3, HTRA2, SLC30A5, SMDT1, NIT2, TPR, GRHPR, EMB, SLC25A26, SKP1, PPP1R12A, ALDH2, GSTM3, POLR2I, PVR, SRSF5, HUWE1, RFK, RBM14, SRSF6, AP2B1, FHL1, MICOS13, TFB2M, HDAC1, ARF4, STIM1, SPART, ABCC4, RALY, SUMF2, COX17, ATAD1, LSM4, CENPU, CSE1L, STAG2, CPNE1, TNPO2, HDHD5, SDHA, GMPPA, ARL3, SF3A3, EMC7, RAB3D, SDC1, CLCC1, PUF60, GOLM1, CERS1, CD320, HMGB1, CNNM3, CLCN3, RBM26, TEX2, RTN2, AP3D1, JTB, RHOC, HNRNPL, STX16, NOC2L, RDH14, MYCBP, MTPN, CCDC6, CLN3, CAPZB, PGM3, BTF3, RAB21, PCID2, COA7, SCRN1, GNPNAT1, NUP58, SCRIB, NSF, CCAR2, SPAG1, STX10, PRORP, RGS10, RSF1, DDX6, ANO6, PSMD7, CUTA, GMFB, AUP1, SUPT5H, PSME1, DDB1, MCM7, PSMF1, RTCB, OSTF1, UBXN7, COPE, EMC10, SLC33A1, ILKAP, CALR, CSNK2B, MGST3, HK2, ACOT2, MMGT1, CSTF2, DDX42, ACAA1, CAND1, SMC1A, POLR2C, BCAT1, SF3B2, PCCB, TMPPE, COQ7, KIFBP, MPC2, CSN3, PSME4, PCNA, PXMP2, ALG2, ANXA7, AGL, PABPC4, LGMN, PSMD3, TELO2, TAMM41, SF3B4, MOB1B, SNX12, HPRT1, UBE2I, BAK1, SYK, ETNK1, MFN1, RBM22, PPP2R1A, RAB7A, XPO6, PMPCB, DERL2, DHRS7, AP1M1, DRG1, MAVS, ACTN4, IPO5, RBM25, CAMLG, COPS4, VAPB, CD58, TSFM, TDRKH, ORC6, HAT1, MTX1, DERL1, PHGDH, PLOD2, PLOD1, STK26, UQCC2, AP1AR, YIF1B, HSDL1, CANT1, AIFM1, SURF1, ABCB8, OSGEP, RAP2B, KRT34, PPM1F, PDK3, BRAT1, DDX50, GALK1, DPM1, MTAP, XPC, APOL2, GLMN, ABHD5, KRT35, CFDP1, PUM1, DESI2, NPC1, RAB5A, QKI, ODR4, NAA50, SELENOI, ISOC2, RAN, LSM12, EMC2, BCAS2, GDAP1, MESD, SCP2, HACD3, FANCI, WDR77, YIPF3, RCE1, TRNT1, CUL1, DSG2, CNIH4, GHITM, TMED9, ACSL6, BPNT1, GSK3A, RTRAF, CLPX, NAA10, SLC30A6, SUMO1, SDC2, CLU, PDE6D, COPG2, COPZ1, KLC1, AASS, PDIA4, FABP5, RHOT1, SSU72, PTPRA, MAPK1, NDRG3, RAP1A, PEPD, SF3A2, CWC27, FAF2, USE1, STX17, MYH9, CNOT1, PTGES2, CKAP4, RRP1, NCLN, CRKL, RTN3, NAGPA, IWS1, SUMO2, GTF2I, AP1G1, PDCL3, ANXA11, SF3B5, MYG1, USP9X, SCD5, UQCC1, STX6, NUP98, DCTN1, KHDC4, SCAP, MIGA1, COG8, RIDA, ZC3H4, COMT, RINT1, SUPV3L1, SURF4, TMED4, IDH3A, UCK2, AGK, MLEC, LMF2, MPV17, CHP1, HACL2, C9orf78, ACADM, KTN1, RAC3, UBXN4, H2AC25, TTYH2, ILF3, BNIP1, XPO5, LYRM7, GPM6A, PSME2, MTA1, ATRX, CD47, LDAH, PPIF, CYBC1, PRDX6, HIBCH, TIMM10, MGAT2, NUBP2, EBP, UBE2A, XRCC6, OTUB1, F11R, NDE1, COG3, ATP5ME, LDHB, AIP, JMJD6, AAMP, COQ8B, SHPK, RO60, PEMT, DDX21, FDPS, TTYH3, ASNS, RAB3B, IFIT5, ACTN1, PRMT1, CLPB, EXOC7, SKIC8, SMARCB1, PIN1, XPO7, EMD, RBM12, EIF3D, ARF6, AIMP1, CD46, EEF1D, IPO9, ALG11, RRP12, BRD4, COX6C, OGT, STMN1, RAB5B, EMC1, NOP56, SNRPD2, BET1, WDR1, RBX1, CDS1, WDR41, DDX17, XPOT, WLS, BSDC1, HM13, TBCE, CERS6, GNB1L, UAP1, ABCD3, TIPRL, NMT1, RNF20, GPD1L, EGLN1, GGA2, SLC25A15, SCPEP1, B3GALT4, SMAP1, PUS7, PDIA3, DPH5, GPM6B, LEMD3, SCFD1, COG5, SUN1, IDE, RAB14, MGME1, APEH, CSN2, STX5, FADD, FKBP8, SREK1, NPTN, TOMM40, FMC1, TPMT, HNRNPC, HDHD3, CBR1, PDCD6, MATR3, CDK1, ENY2, RACK1, XRCC5, UCHL5, RAP1B, HDGF, CPSF3, NTPCR, DDX20, STAM, CNP, PLPP6, ICMT, STX8, MFSD8, BZW2, GMPPB, RBP2, NUMA1, NUP85, GRIK4, P4HB, BCAP29, LYN, MAP4, RAB35, TIMM23, PTCD3, RALB, TPD52L1, COPS7A, LMAN2, IPO11, REEP6, DSG1, PEF1, PPIL4, LAMP1, YRDC, FLNB, H1-10, COX11, MED23, DCAF7, AP1B1, FKBP2, VPS29, PTH2, EGR4, THOP1, UBXN1, UQCR10, DNAJC19, SPCS2, ATP5MK, CISD1, CYCS, PROCR, IFT27, DENND11, VPS25, YIF1A, HIGD2A, ABCB7, RBMX, POLR1C, EIF3H, STX12, UFSP2, COQ5, AP2S1, FUS, PGP, SRRM2, NCEH1, CD99, MCL1, ADIPOR1, ZFPL1, PEBP1, SPCS3, ATG9A, SBDS, LBR, EDC4, CTCF, ISOC1, QSOX2, HMOX2, MTDH, COX16, EFHD2, RBM3, DDI2, CLPP, LUC7L, NSDHL, AURKAIP1, PCCA, MSI2, ATP7B, ROMO1, EMC3, SPG21, UQCRC2, RBBP4, MMS19, RAD50, SAMM50, DUS2, MRI1, WDR12, CALD1, SRP19, OMA1, ITM2C, BROX, RAB1A, TPM4, UQCC5, ECE1, MCM4, EEF1G, CSTF3, TPRG1L, STAT1, INF2, UBR7, SLC25A28, ARPC4, GIPC1, VTA1, ALG3, ETFB, AIG1, ACACA, PPP1CA, HDAC2, SCFD2, ARMC1, EIF3B, CDK5, GNAI3, CLIC1, PTK7, UBE2Z, MOGS, ITPA, SON, GRB2, TTC19, PREB, IFT25, IMPA1, RAB24, APLP2, PSME3, AGPS, NUP50, DEK, PIGG, WDR44, SPG7, USO1, TOR1B, TXNL1, NEMP1, CDK4, MUL1, DRG2, PBDC1, STX4, PLCG1, TWF1, PFDN2, CNN3, SLC44A2, BID, SYPL1, IRS4, TM2D3, G3BP1, HINT3, NDUFAF1, ALDH5A1, GET1, DNPH1, TTC4, NCDN, ATP5PO, CCN6, COX5B, ERH, TPM3, SRP14, MCUR1, CTBP2, BZW1, SHOC2, EI24, ENAH, MSTO1, TPRKB, FSCN1, COTL1, MEMO1, TPT1, PAIP1, DNM1L, AHCY, PIGO, RAB2B, TPP1, AP2M1, ACAT1, KPNB1, CAV1, TMX3, TXLNA, PPID, VPS35, GOSR2, FBXO22, DTD1, DBNL, APH1A, ERP44, SLC44A1, DKC1, SCO1, CNST, GGT7, FBXO7, DDOST, TRIM4, MSH6, ARL8B, RCN2, PCBP2, MCM6, VDAC1, SELENOS, ITGAM, DPM3, DCAKD, STIP1, PAK2, GINS4, BOP1, ALG9, BCCIP, TNPO1, COX20, CMC1, SPTBN1, ESYT1, ADPGK, AHSG, HEBP1, CLINT1, HEY1, HK1, SGTA, VPS4A, SBNO1, BET1L, TMED3, GNAI2, MCM2, ANXA6, HCCS, SLK, KLRG2, DHDDS, EMC6, CPT1A, ERMP1, NME1, RAB34, NME7, CIAO2B, SLC67A2, LEMD2, HSPB1, HSD17B10, ZC3HC1, PPP6R3, STK4, CRLS1, NAAA, HEXA, GNPAT, NBEA, SC5D, FUBP1, TFG, DCTN2, COQ3, MCM3, PRKDC, ATG3, HEBP2, CARM1, DCUN1D5, DDX46, CDK6, CBX3, STON2, GSTM2, PNISR, GMPR2, PTPRF, MTCH1, SSRP1, TIA1, CASQ2, RFC4, PPM1G, CCNH, CERS4, ACBD3, DHX38, RAP2C, SLC25A32, ADAM9, UFC1, RCN1, OPA3, TRA2B, COQ8A, TRIP12, MTCH2, SNX5, WDFY1, IPO8, CDIPT, MIF, ACTB, UBAC2, CHERP, SRSF4, TUT4, RAB2A, SYPL2, PRPF31, DLD, MXRA7, COPB2, PDZD8, SNX1, GLOD4, NUP88, RAB3A, GAA, TPD52, NOP9, NUTF2, SNX27, RIOK1, ARL2, PTPN2, APEX1, NUCB1, ARV1, CIAO1, PPM1L, NIPA2, AIMP2, UMPS, SCO2, TOMM7, BAG6, SLC25A30, LSM6, BLMH, GSPT2, RDH10, MGST2, OPA1, PAM16, PI4KB, STX18, KDSR, RAB32, PPIA, COPA, SGPP1, PTGR2, MT-CYB, ACOX3, TRMT11, RHOA, CUL3, ITM2B, STRAP, MECR, CD151, TACO1, VAMP4, U2SURP, ALG6, ASIC1, ACOT9, MTFP1, SARNP, HOOK3, KDM1A, RABL6, CCAR1, PTBP1, SND1, CNDP2, WDHD1, LMAN1, CUL4B, FNTA, PKN2, COX15, SNRPD1, PARK7, RHOT2, HEY2, DENR, RPN1, ZMAT2, RAB1B, CNOT9, MCAT, VASP, RFT1, EIF3G, DCXR, CMBL, ATP5MG, SELENOT, GNA13, NISCH, FAF1, UBE2K, ZMPSTE24, RAC1, GINS3, HNRNPK, FLOT2, SIN3A, EIF3L, MYH10, SYVN1, PLD3, TMUB2, XRN2, GDPD1, G6PD, ABCE1, CERS2, ABHD6, CNBP, NRBP1, ERO1A, SLC31A1
